Paper: PMC9492672 (part 19 of 35)
Gene lists read by software from the paper's tables and supplementary files (Rummagene). Names were converted to human gene symbols, whatever the organism studied; row order is not kept.

Column: 41467_2022_33140_MOESM5_ESM.xlsx-322320_3_data_set_6842449_rh6lh-VAS_Knn_m1
Caption: segregation, we identified pathways that are differentially weighted in each microglia subtype using gene module**2**  Supplementary Data 2
Genes (1184): A4GALT, AASDHPPT, AATF, ABCA3, ABCC2, ABCD3, ABHD6, ABI2, ACADSB, ACOT9, ACSF2, ACTN1, ADAM10, ADAMTS1, ADAR, ADCY8, AFDN, AFF4, AFG2A, AGK, AGPS, AHCTF1, AIDA, AIG1, AKAP10, AKAP8, AKIRIN2, ALDH6A1, ALG13, ALG5, ALKBH1, ALKBH3, ALMS1, AMBRA1, AMN1, ANAPC10, ANAPC5, ANGEL2, ANGPTL2, ANKHD1, ANKRD10, ANKRD11, ANKRD17, ANKRD27, ANO10, ANXA6, AP2A2, AP3B1, AP4E1, APBA1, APCDD1L, ARCN1, ARF4, ARFGEF1, ARFIP1, ARHGEF1, ARID1A, ARID1B, ARID2, ARID4B, ARIH1, ARL3, ARL5B, ARL6IP6, ARMH3, ARMH4, ARNT, ARSD, ASCC1, ASCC2, ASCC3, ASH1L, ASH2L, ASXL2, ATAD2B, ATE1, ATF2, ATF3, ATF6, ATF7IP, ATF7IP2, ATG16L1, ATG5, ATL3, ATM, ATOSA, ATP10D, ATP2C1, ATP2C2, ATP7A, ATP9B, ATRX, ATXN10, ATXN7L1, AUH, AVP, AXIN1, AXIN2, B3GALNT2, B3GNT3, BABAM2, BAD, BAHD1, BAZ2A, BAZ2B, BBX, BCAS3, BCCIP, BCL7C, BCLAF1, BDP1, BIRC6, BLTP2, BMPER, BORCS5, BPNT2, BPTF, BRD10, BRD7, BRWD1, BRWD3, BTBD10, BTBD7, BTBD9, C11orf58, C1GALT1, C1QTNF1, C2orf69, CALCOCO2, CALHM2, CAMKMT, CAMSAP2, CAPN2, CAPN7, CAPRIN1, CAPZA1, CASD1, CASK, CASP8AP2, CAT, CATSPERZ, CBFA2T2, CCAR1, CCDC112, CCDC117, CCDC50, CCDC93, CCN1, CCNC, CCNT1, CCT4, CD2AP, CD93, CDC73, CDIN1, CDK13, CDKAL1, CDYL, CELF1, CENPC, CEP152, CEP350, CEP70, CERT1, CHCHD3, CHD8, CHM, CHRNB3, CIRSR, CISD2, CLASP1, CMSS1, CMTR1, CNN3, CNOT1, CNOT12, CNOT2, CNOT4, CNOT9, COG5, COG6, COL4A2, COMMD1, COMMD10, COP1, COPA, COPB1, COPZ2, COQ3, CPEB3, CPLANE1, CPSF3, CPSF6, CPT1A, CRADD, CREB1, CREBBP, CREBZF, CREM, CRK, CRNKL1, CRPPA, CRYBB3, CSTF3, CTBP2, CTCF, CTDSPL2, CTNNA1, CTPS2, CTSS, CUL2, CUL3, CUL5, CUL9, CUX1, CWC27, CYP51A1, D2HGDH, DARS2, DBT, DCAF10, DCAF17, DCAF5, DCAF7, DCP2, DCTN4, DDHD1, DDX10, DDX17, DDX60, DDX60L, DENND1A, DENND1B, DENND2B, DENND6A, DHX15, DHX9, DIAPH2, DICER1, DIP2A, DIP2C, DLL4, DMTF1, DMXL1, DNAJC1, DNAJC13, DOCK7, DOP1B, DOT1L, DPP8, DPY19L3, DPY19L4, DST, DTNBP1, DTX3L, DUSP19, DYM, DYNC1I2, DYNC1LI1, DYRK1A, ECPAS, EDEM1, EDEM3, EDRF1, EEF2K, EEFSEC, EHD2, EIF3A, EIF3E, ELOVL6, ELP2, ELP4, EMC7, EP300, EP400, EPC1, EPC2, EPHA2, EPRS1, EPS15, ERCC6, ERGIC2, ESCO1, ETNK1, ETV3, ETV5, EVI5, EXOC1, EXOC4, EXOC5, EXOC6B, EXOSC1, EXT2, EYA3, FAF1, FAM120A, FAM135A, FAM13B, FAM162A, FAM193A, FAM221B, FAM3A, FAM76A, FAM76B, FANCL, FAR1, FBP2, FBXL17, FBXL20, FBXL4, FBXL5, FBXO11, FBXO21, FBXO38, FBXO42, FBXO9, FCHO2, FERMT2, FERRY3, FGD4, FGFR1, FGFR1OP2, FIP1L1, FIRRM, FNBP4, FNTA, FOSB, FOSL2, FOXJ3, FRYL, FTO, FUBP1, G2E3, G3BP1, G3BP2, GAB3, GABPB1, GALNT2, GAPVD1, GATAD2B, GBF1, GBP1, GBP4, GBP5, GCC2, GCFC2, GCN1, GDNF, GIGYF2, GLCCI1, GLTP, GMPS, GNA12, GNA13, GNAI3, GNL2, GNL3L, GNPTAB, GOLGA1, GOLGA5, GON4L, GPATCH1, GPATCH2, GPATCH2L, GPATCH3, GPBP1L1, GPD2, GPNMB, GSTA4, GTF2F2, GTF2I, GTF3C2, GTF3C3, GTPBP10, HACE1, HADHB, HDAC5, HEATR1, HECTD4, HELZ, HEMK2, HERC2, HERC4, HIVEP3, HJURP, HLX, HMG20A, HMGCS1, HNRNPA2B1, HNRNPC, HNRNPD, HPS3, HSD17B11, HSD17B12, HSD17B14, HUS1, HUWE1, HYAL2, ICE1, IDE, IFIH1, IFNAR1, IGHMBP2, ILKAP, ILRUN, IMPA1, INPP5F, INTS7, IPO8, IPO9, IQCJ-SCHIP1, IQGAP1, IRAK4, IREB2, IRF1, IRF2, IRF9, ITCH, ITFG1, KANSL1, KANSL2, KANSL3, KAT6A, KAT6B, KATNA1, KCTD20, KDELR1, KDM2A, KDM3A, KDM4A, KDM4B, KDM4C, KDM6A, KHDC4, KIAA0232, KIAA0319L, KIAA1328, KIF13A, KIFBP, KIN, KIZ, KLB, KLF13, KLHDC10, KLHL28, KLHL6, KMT2C, KPNA1, KPNA3, KPNA4, KY, LAMP1, LARP1, LARP4B, LARS2, LAS1L, LASP1, LATS1, LDLR, LDLRAD4, LHPP, LIN54, LIX1L, LMBRD1, LPIN2, LRBA, LRCH3, LRIF1, LRIG2, LRP2BP, LRP6, LRPPRC, LRRC40, LRRC58, LRRC69, LRRC8A, LRRCC1, LSM12, LSM14A, LTBP3, MACO1, MAD1L1, MAFF, MAML1, MAN1A2, MAP2K5, MAP3K13, MAP3K2, MAP3K4, MAP4K4, MAP4K5, MAPK11, MAPK8, MAPK9, MAPKAP1, MARK2, MARVELD2, MAU2, MBD2, MBIP, MBTD1, MCCC1, MCFD2, MCL1, MCM3AP, MCM9, MCPH1, MCUB, MDM4, MEAK7, MED13, MED13L, MED14, MED15, MED23, MEGF11, MERTK, METAP1, METTL15, MFF, MFN1, MGA, MGAT4A, MICAL3, MICU2, MIDN, MIER1, MIER3, MIF4GD, MINDY3, MINK1, MIPOL1, MKRN2, MLH3, MLLT10, MLLT3, MMAA, MMP13, MMUT, MOB1B, MOCOS, MON2, MORC3, MORF4L1, MOV10, MRE11, MROH9, MRPL39, MRPS27, MRRF, MSANTD4, MSH3, MSL2, MTA1, MTBP, MTDH, MTM1, MTMR1, MTMR12, MTMR3, MTO1, MTOR, MTURN, MTUS1, MX2, MYBPHL, MYL6B, N4BP3, NAA15, NAA16, NAF1, NALF2, NARS2, NASP, NBAS, NCOA5, NCOR1, NDFIP1, NDUFAF2, NDUFAF5, NDUFAF7, NDUFS1, NEDD1, NEDD9, NEK1, NELFB, NEMP2, NEO1, NFAT5, NFATC3, NFE2L2, NFE2L3, NFIC, NFKBIZ, NFYA, NHLRC3, NHSL1, NIBAN2, NIPA2, NIPAL1, NIPBL, NKTR, NMI, NMRK1, NOC3L, NOL11, NOL4L, NONO, NPAT, NPDC1, NPLOC4, NPR1, NR4A1, NR4A3, NRAS, NRF1, NSD1, NSMCE2, NSUN2, NT5DC1, NT5DC2, NTPCR, NUDCD1, NUDT3, NVL, NYNRIN, OAS2, OCA2, OGFR, OGT, OMA1, OPA1, OPA3, ORC4, ORC5, OSBP, OSBPL8, OXSR1, PABPC1, PAFAH1B1, PAICS, PAIP1, PAN3, PANK3, PAPOLA, PAPSS1, PARD3B, PARG, PARN, PARP15, PARP16, PARP9, PBRM1, PCF11, PDIA3, PDIA4, PEAK1, PEX10, PEX3, PFDN1, PGBD1, PHF14, PHF20, PHF20L1, PHF21A, PHF3, PHF8, PHIP, PHKA2, PHKB, PHLDB1, PI4K2A, PI4KA, PIAS2, PIGB, PIK3C3, PIK3CA, PIKFYVE, PINLYP, PIP5KL1, PITPNA, PITPNB, PKN2, PLCB3, PLCD4, PLCG1, PLD3, PLEKHM1, PLEKHM2, PLLP, PLSCR3, PLSCR4, PLXNB2, PM20D1, PMCH, POC1B, POC5, POGZ, POLB, POLG2, POLK, POLR1B, POLR2B, PON3, POT1, PPFIA1, PPHLN1, PPIP5K2, PPM1A, PPM1D, PPP1R10, PPP2CA, PPP2R3C, PPP2R5C, PPP2R5E, PPP3R1, PPP4R1, PPP4R2, PPP4R3A, PPP4R3B, PPP6R3, PPT2, PRDM10, PRIMPOL, PRMT2, PRPF39, PRPF40A, PRPF40B, PRPSAP2, PRRC1, PRRC2B, PRSS38, PSEN1, PSMD1, PSPC1, PTBP2, PTCD2, PTGES3, PTPN1, PTPN21, PTPN4, PUM1, PUM2, PUS10, QRICH1, QSER1, QTMAN, RAB11FIP3, RAB21, RAB28, RAB35, RAB3GAP1, RAB3GAP2, RAB40B, RAB4A, RABEP1, RABGAP1, RABGEF1, RACK1, RAD17, RAD51B, RAD54L2, RALGAPB, RANBP2, RAP1GDS1, RB1CC1, RBM14, RBM22, RBM26, RBM33, RBM43, RBM6, RC3H2, RCBTB2, RDH14, RELCH, REPS1, RERE, REST, RHBDL2, RHEB, RIC8B, RICTOR, RIGI, RILPL1, RIPK1, RLF, RMDN1, RNF115, RNF13, RNF14, RNF180, RNF216, RNGTT, RNPS1, RPA1, RPA2, RPAP2, RPIA, RPRD1A, RPRD1B, RPS6KC1, RSF1, RSPRY1, RSRC1, RSRP1, RTTN, RUBCN, RUFY2, RUNX1, RUSF1, RXRB, RYK, SAFB, SAMD4B, SAP130, SAP25, SAP30BP, SBF2, SCAF4, SCAF8, SCAMP1, SCAPER, SCARB2, SCFD1, SCFD2, SCRN3, SDCCAG8, SEC22A, SEC24A, SECISBP2, SEH1L, SELENOO, SELENOT, SENP5, SENP6, SENP7, SERPINH1, SETD2, SETD3, SETD5, SETX, SF1, SF3A1, SF3B3, SFMBT1, SFPQ, SFSWAP, SH3BP4, SHPRH, SIK3, SIKE1, SIMC1, SKA2, SKI, SKIC3, SKIL, SLAIN2, SLC10A7, SLC12A6, SLC16A1, SLC16A4, SLC24A5, SLC25A16, SLC25A24, SLC25A29, SLC25A40, SLC28A1, SLC30A7, SLC30A9, SLC35D1, SLC35E3, SLC37A1, SLC38A6, SLC38A9, SLC41A3, SLC4A5, SLC9D1, SLF2, SLK, SLTM, SLX4IP, SMAD2, SMAD5, SMAD7, SMAP1, SMARCAD1, SMARCAL1, SMARCC1, SMARCC2, SMC5, SMCHD1, SMG1, SMG6, SMG7, SMYD3, SNTB2, SNX1, SNX13, SNX14, SNX24, SNX7, SNX9, SORBS3, SOS2, SP110, SP3, SP4, SPAG9, SPAST, SPATA24, SPG11, SPMIP4, SPOPL, SPPL3, SRBD1, SREK1, SRP72, SRPK1, SRRM1, SRSF4, SRSF6, SSH1, SSU72, ST3GAL3, ST7, ST7L, STAG1, STAG2, STAM2, STAT1, STAT5B, STAU2, STRN, STRN3, STT3B, STX16, STX18, STX8, STYX, SUCLG2, SUCO, SUMF1, SUPT20H, SUPT3H, SYAP1, SYF2, SYNCRIP, SYNE3, SYNJ1, SZT2, TAF15, TAF3, TAF4B, TAF8, TANC1, TANC2, TANK, TAOK1, TAPBP, TAPT1, TASOR, TASOR2, TASP1, TATDN3, TBC1D10B, TBC1D12, TBC1D15, TBC1D23, TBC1D5, TBCK, TBK1, TBL1XR1, TCERG1, TCF12, TCF20, TCFL5, TDP1, TENT2, TERF2, TET2, TFG, THADA, THOC1, THOC2, TIA1, TIAL1, TIMM44, TLK1, TLR3, TM7SF3, TMC4, TMCC1, TMEM106B, TMEM131, TMEM135, TMEM41B, TMEM59, TMEM62, TMEM87A, TMEM87B, TMEM94, TMPO, TMX3, TMX4, TNC, TNFRSF10A, TNFSF10, TNKS, TNPO3, TNRC18, TNRC6B, TNS1, TOP1, TOP2B, TP53BP1, TPCN2, TPM4, TPP2, TRAK2, TRAM2, TRAPPC13, TRAPPC8, TRIM14, TRIM21, TRIM24, TRIM25, TRIM33, TRIM7, TRIP12, TRIP4, TRIT1, TRMT13, TRMT2B, TRPC4AP, TRRAP, TSC22D2, TSEN2, TSPAN3, TTC14, TTC17, TTC4, TTL, TXK, TXNDC12, TXNL1, UBA3, UBA6, UBE2B, UBE2E1, UBE2E3, UBE2G1, UBE2K, UBE2L3, UBE2R2, UBE3A, UBE3C, UBE4B, UBN2, UBP1, UBR1, UBR3, UBR5, UBXN7, UCHL5, UEVLD, UFL1, UGGT1, UHMK1, UHRF2, UIMC1, UMAD1, UNK, UQCC1, UQCC2, UQCC5, URGCP, USP10, USP15, USP24, USP3, USP34, USP4, USP40, USP47, USP48, USP8, USP9X, USPL1, UTP18, VAMP3, VAPB, VIRMA, VPS13C, VPS37B, VPS41, VPS53, VPS54, VPS8, VRK2, VTA1, VTI1A, WAC, WAPL, WASHC4, WDFY3, WDR20, WDR33, WDR43, WDR7, WDR70, WWP2, XK, XPO1, XPO4, XPO6, XPO7, XRCC1, XRCC5, XRN1, YAF2, YAP1, YEATS2, YME1L1, YTHDF3, YWHAE, YY1, ZBED6, ZBTB20, ZBTB44, ZC3H3, ZC3H6, ZC3H7A, ZC3HAV1L, ZCCHC14, ZCCHC4, ZCCHC7, ZDHHC17, ZDHHC3, ZER1, ZFAND3, ZFC3H1, ZFX, ZFYVE16, ZFYVE21, ZFYVE26, ZMAT1, ZMPSTE24, ZMYM1, ZMYM2, ZMYM4, ZNF143, ZNF148, ZNF16, ZNF207, ZNF23, ZNF236, ZNF25, ZNF251, ZNF273, ZNF274, ZNF282, ZNF292, ZNF337, ZNF354B, ZNF37A, ZNF407, ZNF41, ZNF44, ZNF496, ZNF507, ZNF512, ZNF529, ZNF585B, ZNF644, ZNF652, ZNF654, ZNF692, ZNF700, ZNF746, ZNFX1, ZSCAN18, ZSWIM4, ZYX

Column: 41467_2022_33140_MOESM5_ESM.xlsx-322320_3_data_set_6842449_rh6lh-VAS_Knn_m2
Caption: segregation, we identified pathways that are differentially weighted in each microglia subtype using gene module**2**  Supplementary Data 2
Genes (1008): AAGAB, ABCB10, ABCB5, ABCB8, ABCC10, ABCC8, ABHD18, ACAD11, ACADS, ACCS, ACIN1, ACOT13, ACOT8, ACTG2, ACTL6A, ADAM32, ADAMTS13, ADAMTS18, ADAMTS6, ADAT1, ADCK1, ADPGK, ADSL, AFF2, AFG2B, AGBL3, AGO1, AGO2, AGPAT4, AGTRAP, AHI1, AIFM1, AKAIN1, AKT1, AKT2, ALDH1L2, ALDH5A1, ALDH7A1, ALG6, ANAPC1, ANAPC7, ANGPTL6, ANKFY1, ANKMY2, ANKRD13C, ANKRD16, ANKRD31, ANKS3, ANKZF1, ANXA9, AP4M1, APAF1, APH1B, APOBEC2, AQR, AREL1, ARHGAP8, ARHGEF11, ARHGEF19, ARHGEF37, ARL5C, ARL6, ARL8A, ARPC1B, ASB3, ASMTL, ATAD2, ATAT1, ATG13, ATG14, ATRN, ATXN2L, AVPR1A, BAG3, BAHCC1, BAZ1A, BCL2A1, BCL2L12, BCL6B, BCL7B, BCL9L, BDH1, BEST1, BFAR, BICRAL, BLM, BLOC1S4, BMP2, BOLL, BPHL, BRD1, BRD8, BSN, BTC, BTN1A1, BUD13, C10orf143, C11orf65, C12orf42, C14orf93, C17orf78, C18orf63, C19orf18, C1QTNF2, C1orf232, C2orf68, C7orf33, C9orf85, CACNA1I, CADM3, CALHM5, CALML4, CALU, CAMTA2, CAPN3, CARF, CASP3, CATSPER2, CBR3, CBX5, CCDC110, CCDC126, CCDC157, CCDC160, CCDC18, CCDC194, CCDC27, CCDC28B, CCDC34, CCDC62, CCDC66, CCDC69, CCN6, CCNB2, CCNT2, CCR6, CD274, CD300A, CD38, CD44, CD80, CDC16, CDC20B, CDC23, CDC25B, CDC27, CDK10, CDK19, CDK7, CDR2L, CEP192, CEP250, CEP68, CEPT1, CES2, CFAP144, CFAP20DC, CFAP90, CHCHD6, CHD1, CHD3, CHDH, CHEK2, CHERP, CHIC2, CHTOP, CIB1, CIBAR1, CIMIP2C, CIP2A, CKAP2L, CKAP5, CLASRP, CLYBL, CNEP1R1, CNOT10, CNOT11, CNOT8, COQ9, COX10, COX16, CPAP, CR1L, CRKL, CRLF1, CRLF3, CROT, CRYL1, CRYZL1, CS, CSDC2, CSE1L, CSNK1G2, CTBS, CTF1, CTSO, CUEDC1, CUTC, CWF19L1, CYB5B, CYP27A1, CYP46A1, CYP4V2, CYP4X1, DACT1, DARS1, DBF4, DCAF1, DCAF4, DCBLD2, DCLK3, DCTN2, DDB2, DDX11, DDX25, DDX39B, DDX59, DGKQ, DGUOK, DHDDS, DHDH, DHRS11, DHRS7B, DHX29, DHX57, DHX58, DIS3L, DLST, DLX3, DNAAF1, DNAAF8, DNAJA4, DNAJB12, DNAJC11, DNAJC3, DPYSL5, DRC9, DRG1, DRGX, DSC1, DSC3, DSCC1, DUS2, DUSP16, DUSP22, DYDC1, DYNC2I2, E2F6, EAF2, ECD, ECHDC2, EEF1AKMT2, EFCAB12, EFCAB5, EFS, EFTUD2, EHD3, EIF2AK1, EIF2AK4, EIF3J, ELL, ELMO3, ELMOD3, ELOA, EMC1, EMC3, EMILIN1, ENDOU, ENDOV, ENKD1, EPHX2, ERAP1, ERCC3, ERGIC3, ERI2, ERMP1, ERP27, ERP44, ESF1, ESPN, ESYT3, ETFDH, EXD1, EXD2, FAAH2, FAM120B, FAM133B, FAM149A, FAM185A, FAM194C, FAM20B, FAM227B, FAM50B, FAM78B, FAS, FAXDC2, FBF1, FBH1, FBXL22, FBXO41, FBXW8, FECH, FGF10, FGFR4, FHIP1B, FHL3, FIBIN, FITM2, FKBP11, FKBP14, FKBP15, FKBP9, FLYWCH1, FMO4, FOXA1, FOXF1, FOXJ1, FPGS, FPGT, FRMPD3, FXN, FXR1, GABPB2, GABRR1, GAL3ST4, GALK2, GALNS, GALNT11, GALNT3, GALR1, GANAB, GARNL3, GBX2, GDPD4, GIPC2, GLB1L2, GLOD5, GLT8D2, GMEB1, GNB4, GNB5, GORASP1, GPKOW, GPLD1, GPR176, GPR26, GRIK5, GRIN3A, GRIPAP1, GRK7, GSPT1, GSS, GSTM4, GSTO2, GTF2A1, GTF2H1, GTF3C4, GUCY2F, GYG1, GYG2, H2BC18, HAUS2, HCN2, HCST, HDAC1, HDDC2, HEATR3, HERPUD2, HEXD, HIRA, HLTF, HM13, HMGN1, HMGXB3, HNRNPUL1, HOGA1, HOOK1, HOOK2, HOXA9, HOXC9, HRG, HSCB, HSF2, HSF2BP, HSPBAP1, HTR2B, HYI, ICE2, IDH3A, IDUA, IFT25, IFT88, IGF2BP3, IL12RB2, IMPACT, IMPG2, INHBB, INO80D, INPPL1, INSIG2, INSYN2A, INTS13, INTS9, INVS, IPMK, IPO4, IQANK1, IRX3, ITIH2, IVD, JADE1, KATNAL1, KATNBL1, KCMF1, KCNB2, KCND1, KCTD2, KDELR3, KDM1B, KDM5B, KGD4, KIAA1191, KIF7, KLC2, KLC4, KLHDC2, KLHL22, KLHL27, KLHL3, KLHL7, KLHL8, KLK4, KLRF1, KMT5C, KNG1, KRT20, LACTB2, LAG3, LARP4, LCP2, LDAF1, LHX4, LIN9, LIPE, LMNB1, LMTK3, LPCAT2, LPCAT3, LRRC19, LRRIQ4, LRSAM1, LTAP1, LY86, LYRM1, MACROH2A1, MADD, MAGT1, MAN1B1, MANSC1, MAP3K15, MAP3K3, MAPK15, MAPKAPK2, MARK4, MAT1A, MBD3, MBNL3, MCEE, MCRS1, MDC1, MEA1, MED1, MED11, MED20, MED22, MED27, MEIG1, METAP1D, METTL6, MFGE8, MFSD2B, MFSD6, MGRN1, MIB2, MICALL2, MID2, MISO1, MLEC, MLH1, MMS19, MORN1, MOSPD1, MPP2, MPP4, MPPE1, MRPL19, MRPL48, MRPS31, MSRB2, MTCL2, MTF1, MTF2, MTFMT, MTHFD1, MTHFSD, MTR, MTRR, MUTYH, MYCN, MYDGF, MYH15, MYOZ2, MYSM1, NAA25, NAA30, NAE1, NAGS, NAPG, NBR1, NCBP1, NDE1, NDUFA10, NEK7, NEMF, NEMP1, NEURL2, NFATC4, NFX1, NFXL1, NGLY1, NHSL3, NINJ1, NINJ2, NIPAL4, NIT2, NKX2-5, NLRP1, NLRP12, NMB, NMD3, NOP14, NOP2, NOXRED1, NPB, NPFFR2, NQO2, NRDC, NRROS, NSFL1C, NSMAF, NSRP1, NT5M, NUFIP2, NUMA1, NUP155, NUP62CL, NXNL1, NYAP1, OFD1, OLA1, OMD, ORAI1, ORC2, OSBPL1A, OSGIN2, OSMR, OTOP1, OTUD4, OTUD7B, OTULIN, P2RX7, P4HB, PAK4, PALB2, PAOX, PARP6, PARPBP, PAXX, PBXIP1, PC, PCCB, PCID2, PDCD11, PDCD4, PDPK1, PDPR, PDS5A, PEX1, PEX11G, PGAP2, PGK1, PGM3, PHACTR4, PHC1, PHF12, PI4KB, PIK3IP1, PITRM1, PITX1, PIWIL2, PJVK, PKD2L1, PLA2G6, PLAAT1, PLAAT5, PLCD1, PLEKHA8, PLEKHG4B, PLEKHM3, PLIN4, PMM1, PNKP, PNN, PODN, POLA1, POLE, POLH, POLR3C, POLR3D, POLR3E, POLR3F, POLR3H, PORCN, PPIL4, PPIP5K1, PPL, PPP1R12C, PRAM1, PRC1, PRDM4, PREP, PRIMA1, PRKACA, PRKX, PRMT9, PRP4K, PRPF3, PRR12, PRR14L, PRR5, PRRT1B, PRSS41, PRUNE1, PSMG2, PTCH2, PTCRA, PTGR3, PTPA, PTPRF, PUM3, PUSL1, PXK, PXMP2, PYGO1, QNG1, RAB11FIP4, RAB17, RAB22A, RAB7A, RAD54L, RANBP3, RARS1, RASA1, RASAL3, RASD2, RB1, RBBP6, RBBP9, RBCK1, RBL2, RBM17, RBM41, RBM45, RBM5, RCAN3, RCC2, RCN3, RCOR1, REEP5, REXO5, RFX7, RGL3, RGS2, RGS20, RGSL1, RHBDF1, RHOA, RIDA, RIN1, RINT1, RMC1, RMND1, RMND5B, RNASEH1, RNASEH2A, RND2, RNF135, RNF138, RNF139, RNF141, RNF168, RNF169, RNF20, RNF212, RNF214, RNF38, RNF4, RNFT1, RNFT2, ROBO3, RP9, RPF2, RPP14, RPS6KA2, RPS6KB1, RPS7, RRAGD, RSBN1L, RSPH3, RUFY1, RWDD4, RXRG, SACM1L, SANBR, SASH3, SAXO1, SCAF11, SCAP, SCLY, SCN4B, SCNN1B, SCUBE3, SEC13, SEC16B, SEC63, SELENBP1, SELENOF, SELENOI, SEMA6C, SENP1, SERINC2, SERPINB1, SERPINB12, SETDB1, SF3B6, SFRP1, SFT2D1, SFXN4, SGO2, SGPL1, SGSM2, SGSM3, SH2B2, SH3GL1, SHARPIN, SHC1, SHISAL2A, SHLD2, SHQ1, SIRT1, SIX1, SLC11A2, SLC16A11, SLC18B1, SLC22A10, SLC25A19, SLC25A31, SLC25A36, SLC26A11, SLC26A5, SLC28A2, SLC29A4, SLC2A4, SLC2A9, SLC35A5, SLC35F5, SLC38A10, SLC43A2, SLC43A3, SLC4A7, SLC7A4, SLC8B1, SLC9A5, SLC9A8, SLCO4C1, SLX9, SMAD4, SMC4, SMIM10L1, SMIM19, SNAPC1, SNCB, SNRNP200, SNRNP70, SNTG1, SNW1, SNX4, SOCS2, SPATC1, SPG21, SPI1, SPIDR, SPTB, SPTSSA, SRP68, SRRM2, SRSF10, ST8SIA2, STAT2, STAT5A, STAT6, STK31, STMP1, STPG2, STRADA, STX17, STX2, SUB1, SUGP2, SUN1, SUPT5H, SYCE3, SYCP2L, SYNM, SYT10, SZRD1, TADA1, TADA2A, TAF1D, TANGO6, TBC1D13, TBC1D19, TBC1D2B, TBC1D9B, TBCD, TBKBP1, TCAIM, TCOF1, TCTA, TCTN2, TDG, TECPR1, TEKT3, TEX10, TEX26, TFB2M, TFCP2, TGFB1, THSD8, THUMPD2, TIMELESS, TIMM23, TIMMDC1, TKTL1, TLDC2, TLE3, TM9SF4, TMC2, TMED8, TMEM161B, TMEM167B, TMEM168, TMEM183A, TMEM184C, TMEM216, TMEM220, TMEM244, TMEM250, TMEM33, TMEM38B, TMEM43, TMEM61, TMEM68, TMEM80, TMEM89, TMSB4X, TMTC3, TNFRSF10D, TOM1, TOMM20L, TOP2A, TOPAZ1, TOR1AIP1, TPD52L2, TPPP3, TRABD2A, TRAF1, TRAF2, TRAF3IP2, TRAF3IP3, TRAF5, TRIM27, TRIM8, TRMT1L, TRNAU1AP, TRPV4, TSLIG1, TSLP, TSNARE1, TTBK2, TTC19, TTC39A, TTC5, TTLL1, TUBD1, TUBE1, TUBGCP3, TUBGCP4, TVP23A, TWSG1, TYMP, TYSND1, UBA2, UBA5, UBASH3B, UBE2O, UBQLN1, UBXN2A, UBXN8, UCKL1, UNC93B1, UPB1, UPF3A, URI1, UROS, USO1, USP20, USP28, USP38, USP49, VAC14, VAMP7, VDR, VEZF1, VGLL3, VIPR1, VMAC, VPREB1, VPS13A, VPS26B, VPS35L, VPS37A, VPS39, VPS51, VPS52, VSIG10, VTCN1, WASHC5, WDR26, WDR44, WDSUB1, WDTC1, WFS1, WHAMM, WIF1, WNT2, WNT8A, WRAP73, WTIP, XPC, XPO5, YARS1, YIF1A, ZBTB24, ZC2HC1C, ZC3H12A, ZC3H12B, ZC3H8, ZCCHC17, ZCCHC8, ZCRB1, ZDHHC1, ZDHHC15, ZFAT, ZFP30, ZFYVE1, ZFYVE28, ZMYND10, ZNF160, ZNF18, ZNF221, ZNF227, ZNF235, ZNF268, ZNF287, ZNF3, ZNF362, ZNF395, ZNF425, ZNF487, ZNF516, ZNF574, ZNF584, ZNF606, ZNF609, ZNF681, ZNF697, ZNF76, ZNF787, ZNF790, ZNF821, ZNF836, ZNF862, ZNHIT3, ZNHIT6, ZRANB1, ZSCAN30, ZSWIM5

Column: 41467_2022_33140_MOESM5_ESM.xlsx-322320_3_data_set_6842449_rh6lh-VAS_Knn_m3
Caption: segregation, we identified pathways that are differentially weighted in each microglia subtype using gene module**2**  Supplementary Data 2
Genes (894): A2ML1, ABCB6, ABCB7, ABCG5, ABHD10, ABHD16A, ABHD5, ACADVL, ACVR1C, ADAD1, ADAMTS16, ADCYAP1R1, ADGB, ADGRV1, AFG1L, AGBL1, AGBL2, AGBL4, AGMAT, AGR3, AHCYL1, AHSP, AK1, AK7, AK8, AK9, AKAP14, AKAP9, AKR1B10, ALDH2, ALKAL1, ALKBH6, ALS2, ALX4, AMMECR1, ANGPTL1, ANKFN1, ANKLE2, ANKRD28, ANKRD42, ANKRD6, ANKRD62, ANKRD66, ANKUB1, APEH, ARHGAP39, ARHGEF16, ARHGEF17, ARHGEF40, ARL13B, ARMC2, ARMC3, ARMC9, ARMH1, ASB9, ATG16L2, ATP13A4, ATP7B, AXDND1, AZGP1, B3GAT1, B3GAT2, B3GLCT, B9D2, BANF2, BARHL1, BARX2, BBS5, BCAR3, BCAT2, BCHE, BEND6, BEST4, BLMH, BROX, BTD, C11orf16, C16orf46, C1orf141, C1orf87, C20orf96, C22orf15, C2CD3, C2orf72, C2orf76, C3orf70, C6orf132, C6orf15, C7orf57, C8orf34, C9orf57, CA5B, CABCOCO1, CABYR, CACHD1, CACNA1H, CACNA2D2, CACUL1, CAMSAP1, CAPG, CAPN5, CAPSL, CARD14, CARD8, CARNS1, CARS2, CASP8, CATIP, CATSPERE, CBX7, CBY1, CC2D2A, CCDC122, CCDC138, CCDC146, CCDC17, CCDC170, CCDC171, CCDC175, CCDC180, CCDC181, CCDC190, CCDC191, CCDC24, CCDC30, CCDC40, CCDC57, CCDC60, CCDC78, CCDC81, CCDC88C, CCNJ, CCR2, CCT6B, CD164, CD37, CD40, CDCA7L, CDH13, CDH20, CDHR3, CDHR4, CDK15, CDKL3, CDKL4, CDS1, CEACAM8, CENPM, CENPP, CENPT, CEP126, CEP128, CEP162, CEP19, CEP290, CEP41, CEP43, CEP83, CEP89, CEP97, CERKL, CERS3, CETN2, CFAP100, CFAP107, CFAP157, CFAP210, CFAP221, CFAP251, CFAP276, CFAP299, CFAP300, CFAP418, CFAP43, CFAP44, CFAP45, CFAP52, CFAP53, CFAP54, CFAP57, CFAP58, CFAP61, CFAP69, CFAP70, CFAP74, CFAP77, CFAP95, CFAP96, CFAP99, CHORDC1, CHPF, CHST6, CIB4, CIMIP6, CIROZ, CLDN18, CLHC1, CLIC6, CLRN1, CLU, CLXN, CMC1, CNBD2, CNDP1, CNMD, CNTRL, COL21A1, COL9A1, COLQ, COPS3, COQ4, COQ8B, CORO2B, CRB1, CRB2, CSMD2, CSNK2B, CSPP1, CUBN, CUX2, CWF19L2, CYB5D2, CYP11A1, DALRD3, DAW1, DBR1, DCAF12, DCDC1, DCDC2B, DCP1A, DDR1, DENND4A, DENND6B, DENR, DERL1, DEUP1, DGCR2, DGKZ, DGLUCY, DIPK1A, DLEC1, DLG4, DNAAF11, DNAAF4, DNAAF6, DNAH1, DNAH10, DNAH11, DNAH2, DNAH3, DNAH5, DNAH6, DNAH7, DNAH8, DNAH9, DNAI1, DNAI2, DNAI3, DNAI4, DNAI7, DNAJB13, DNAJC18, DNAJC25, DNAL1, DNALI1, DOK5, DOP1A, DPF3, DPP6, DPY19L2, DRC1, DRC10, DRC11, DRC3, DRC4, DRC5, DRC7, DRC8, DRD2, DUXA, DYDC2, DYNC2H1, DYNC2I1, DYNC2LI1, DYNLRB2, DYNLT5, DYRK2, DYTN, DZANK1, DZIP1, DZIP1L, DZIP3, E2F5, E2F7, ECT2L, EDN3, EFCAB10, EFCAB11, EFCAB6, EFCAB7, EFHB, EFHC2, EHF, EIF2AK2, EMC2, EME1, ENKUR, ENO4, ENOX1, ENPEP, ENTPD7, EPHB1, EPS8L1, EPYC, ERI3, ERICH3, EYA4, EZH2, F10, F7, FADS2, FAIM, FAM120C, FAM149B1, FAM151B, FAM184A, FAM227A, FAM53B, FAM53C, FAM81B, FANK1, FAT1, FBXL2, FBXO15, FBXO16, FBXO36, FBXO39, FCSK, FER1L5, FER1L6, FGF7, FHAD1, FHDC1, FLACC1, FLCN, FMN1, FNDC7, FRMPD2, FRRS1, FSHR, FSIP1, FZD3, GAA, GABPA, GABRE, GAD2, GAS2L2, GFPT1, GHSR, GINS1, GKAP1, GLI3, GLIPR1L2, GLIS1, GLIS3, GMNC, GNG2, GPR87, GRAMD1B, GRAMD2A, GRTP1, GSTCD, GTF2E2, GUCY2D, HACL1, HAVCR2, HBS1L, HDHD5, HEATR5A, HEATR9, HHAT, HIKESHI, HKDC1, HNRNPF, HOATZ, HPN, HRK, HS3ST3A1, HSP90B1, HVCN1, HYDIN, IDH2, IFT122, IFT46, IFT52, IFT54, IFT56, IFT57, IFT74, IFT80, IFT81, IGFBPL1, IGSF5, IGSF9B, IL16, IL21, ILF3, INTU, IQCE, IQCK, IQUB, IRAK1BP1, ITGA7, ITGB5, ITPRID1, JAK3, KATNAL2, KATNIP, KBTBD12, KCNB1, KCND3, KCNH2, KCNH8, KCNJ3, KCNK3, KCNV1, KIAA0753, KIAA1549L, KIAA1671, KIAA1958, KIAA2012, KIF19, KIF24, KIF27, KIF2A, KIF6, KIF9, KLHDC9, KLHL32, KPNA6, KRT12, KRT82, KTN1, LANCL2, LCA5, LCAT, LCLAT1, LDB1, LGI1, LGR6, LIG1, LIPA, LKAAEAR1, LMAN2L, LMLN, LMNTD1, LMX1A, LOXL3, LRGUK, LRPAP1, LRRC18, LRRC23, LRRC31, LRRC34, LRRC36, LRRC39, LRRC43, LRRC45, LRRC46, LRRC56, LRRC66, LRRC71, LRRC75A, LRRC9, LRRIQ1, LRRIQ3, LRTM1, LTBP4, LUC7L3, LYRM7, MANBA, MAP2K3, MAP3K19, MAPDA, MCF2L2, MCOLN3, MDH1B, ME2, ME3, MEGF9, MEIKIN, MINDY4, MINDY4B, MIPEP, MLC1, MLF1, MMEL1, MMP14, MMS22L, MNS1, MOK, MORN3, MORN5, MRPL52, MTERF1, MTTP, MYB, MYCBPAP, MYLK3, MYO16, MYO3B, MYO7A, NAA40, NAV3, NCEH1, NCF1, NCKAP5L, NECTIN4, NEK10, NEK11, NEK4, NEK9, NFIX, NFRKB, NKX6-1, NLN, NLRX1, NME5, NME7, NME9, NMNAT2, NMRAL1, NMT1, NOC2L, NOL8, NOP56, NOP9, NPHP4, NPHS1, NPHS2, NR1I3, NRDE2, NUDT5, NUP210, NUP85, NWD1, NWD2, ODAD1, ODAD2, ODAD3, ODAD4, ODF2L, OSBPL3, OSCP1, OTOF, OTOGL, OVCH1, OXNAD1, P4HA2, P4HTM, PACRG, PACRGL, PADI4, PAGR1, PARD6B, PAX4, PBLD, PCNX4, PCSK6, PCYT1B, PDE6C, PDLIM4, PDLIM7, PDZRN4, PER1, PES1, PGGT1B, PGPEP1L, PHF21B, PHTF1, PIDD1, PIERCE2, PIK3CD, PIM2, PLAC8, PLCH1, PLCXD3, PLEKHA7, PLEKHG7, PLOD2, PLPPR2, PLTP, PLXNB1, POFUT3, POLE2, POLR1E, POLR3G, POMT2, PPIL6, PPWD1, PRDM11, PRKAB1, PRKDC, PRR29, PRSS54, PSAP, PSMA6, PTCD3, PTCH1, PTPRS, R3HCC1L, RAB36, RAD21L1, RAD52, RALGPS2, RAPH1, RASEF, RASSF1, RBM24, RBM4B, RBPJL, RBX1, RECK, RENBP, RFC4, RFESD, RFLNA, RFX2, RGS13, RGS18, RGS21, RGS22, RHEBL1, RHPN1, RHPN2, RIBC2, RIF1, RIMKLA, RING1, RITA1, RNF121, RNF17, RNF175, RNLS, ROGDI, ROPN1L, RP1, RPAIN, RPGR, RPGRIP1L, RPTOR, RRP1, RSPH1, RSPH14, RSPH4A, RSPH9, RTF2, RTKN, RTN4IP1, RUVBL2, SALL3, SAMD15, SAMTOR, SAXO2, SAXO4, SAXO6, SBSPON, SCAMP4, SCCPDH, SCIN, SCLT1, SCML2, SCNN1A, SCRN2, SDHC, SDK2, SDR42E2, SEC14L5, SECTM1, SELENOS, SERPINI2, SGSM1, SH2D1B, SH3PXD2A, SHANK2, SHISA6, SHKBP1, SHOC2, SIL1, SIN3B, SINHCAF, SLC10A1, SLC10A3, SLC1A5, SLC22A15, SLC25A17, SLC25A25, SLC35A1, SLC35E2B, SLC39A12, SLC45A4, SLC4A1AP, SLC4A8, SLC4A9, SLC6A11, SLC7A9, SLC8A3, SLC9A7, SMG5, SMKR1, SNAPC4, SOCS7, SOD3, SON, SOX2, SOX30, SOX6, SOX9, SP7, SPA17, SPACA9, SPAG1, SPAG16, SPAG17, SPAG6, SPAG8, SPATA18, SPATA2L, SPATA6, SPATA6L, SPATS1, SPEF2, SPEN, SPMIP11, SPMIP2, SRGAP3, SRSF5, ST6GAL2, ST6GALNAC2, STC2, STK11IP, STK36, STK4, STMND1, STOX1, STPG1, STRIP2, STS, STXBP4, SUMO1, SUSD1, SV2C, SYDE2, SYNGAP1, SYPL2, TACC2, TACC3, TAF2, TAF6L, TAMM41, TBC1D32, TBCEL, TBX20, TCF25, TCIRG1, TCTN1, TCTN3, TDRD3, TDRD5, TECPR2, TEKT1, TEKT4, TENM3, TFB1M, TGIF1, THAP6, THBS3, TLR1, TM4SF20, TM4SF5, TMA16, TMEM108, TMEM11, TMEM120B, TMEM132D, TMEM161A, TMEM17, TMEM170B, TMEM176A, TMEM210, TMEM212, TMEM219, TMEM231, TMEM232, TMEM265, TMEM47, TMEM50A, TMEM63A, TMEM67, TMEM72, TMEM74B, TMEM91, TMPRSS2, TMPRSS3, TMPRSS5, TNFSF13, TNNI3, TOGARAM1, TOGARAM2, TOM1L1, TOM1L2, TOP6BL, TOX3, TP53BP2, TP73, TRA2B, TRAF3, TRAFD1, TRANK1, TRAPPC9, TRIM37, TRIM62, TRMT11, TSC1, TSC22D4, TSGA10, TSNAXIP1, TSPAN19, TSPOAP1, TSPYL2, TTC16, TTC21B, TTC23L, TTC29, TTC8, TTLL5, TTLL6, TTLL9, TTYH1, TXLNG, TXNRD1, U2SURP, UBAP2L, UBE2T, UBE2U, UBE3B, UBR2, UBR4, ULK4, UNC119B, USP16, USP43, VANGL2, VEPH1, VMP1, VPS9D1, VWA2, VWA3A, VWA3B, VWA5B1, WASHC3, WDPCP, WDR19, WDR31, WDR35, WDR38, WDR49, WDR54, WDR59, WDR93, WIPI2, WLS, WNK3, WRN, WWC1, XRRA1, XXYLT1, YIPF4, YJU2, ZBBX, ZDHHC21, ZFAND4, ZMYND12, ZNF132, ZNF214, ZNF35, ZNF445, ZNF564, ZNF605, ZNF823, ZPBP, ZSCAN12, ZSWIM8, ZWILCH
